Source: Rummagene, which extracts columns of genes from supplementary tables. Genes are given as human symbols even where the study used another organism, and not in the table's order.

Genes (1542): A2M, ABAT, ABCA1, ABCB1, ABCB11, ABCB4, ABCB5, ABCC1, ABCC2, ABCC3, ABCC4, ABCC8, ABCG2, ACE, ACE2, ACHE, ACP1, ACP3, ACR, ACSM3, ACTA2, ACVR1, ACVR2A, ACVR2B, ACVRL1, ADA, ADAM12, ADAM17, ADCY10, ADCY5, ADCY9, ADCYAP1R1, ADD1, ADH1A, ADH1B, ADH1C, ADH7, ADIPOQ, ADK, ADM, ADORA1, ADORA2A, ADORA2B, ADORA3, ADRA1A, ADRA1B, ADRA1D, ADRA2A, ADRA2B, ADRA2C, ADRB1, ADRB2, ADRB3, AFP, AGA, AGER, AGT, AGTR1, AGTR2, AHCY, AHR, AHSG, AIFM1, AK1, AKR1A1, AKR1B1, AKR1B10, AKR1B15, AKR1C1, AKR1C2, AKR1C3, AKR1C4, AKR1E2, AKT1, AKT2, AKT3, ALB, ALDH1A1, ALDH1A2, ALDH1A3, ALDH1B1, ALDH2, ALDH5A1, ALDH7A1, ALK, ALOX12, ALOX12B, ALOX15, ALOX15B, ALOX5, ALOX5AP, ALOXE3, ALPG, ALPI, ALPL, ALPP, AMD1, AMY1B, AMY1C, AMY2A, AMY2B, ANGPT1, ANGPT2, ANK2, ANPEP, ANXA1, ANXA2, AOC2, AOC3, AOX1, AP2B1, APAF1, APEX1, APLNR, APOA1, APOB, APOC3, APOD, APOE, APOH, APP, APRT, AR, AREG, ARR3, ASAH1, ASCL1, ATF1, ATF3, ATG4B, ATIC, ATM, ATP12A, ATP1A1, ATP2B1, ATP5F1A, ATP5F1B, ATP5F1C, AURKB, AVP, AVPR2, AXL, B4GALT1, BACE1, BAD, BARD1, BAX, BAZ2A, BAZ2B, BBOX1, BCHE, BCL2, BCL2A1, BCL2L1, BCL2L2, BCL9, BDNF, BECN1, BHMT, BID, BIRC5, BLK, BMP1, BMP7, BNIP3, BNIP3L, BRAF, BRCA2, BRD9, BRDT, BRSK1, C1R, C3, C4B, C5, C5AR1, CA1, CA12, CA2, CA5B, CA9, CACNA1A, CACNA1D, CAD, CALD1, CALM1, CALM2, CALM3, CAMK1, CAMK2A, CAMK2B, CAMK2D, CAMK2G, CAMK4, CAMKK1, CAMKK2, CAPN1, CAPN2, CAPNS1, CARD8, CASP2, CASP3, CASP6, CASP7, CASP8, CASP9, CASQ1, CASR, CAT, CAV1, CBFB, CBR1, CBR3, CBS, CBX4, CBX7, CCKAR, CCKBR, CCL11, CCL2, CCL22, CCL3, CCL4, CCL7, CCNA2, CCNB1, CCND1, CCND3, CCNE1, CCNE2, CCNH, CCNK, CCNT1, CCR4, CCR5, CCR6, CCS, CD14, CD34, CD36, CD38, CD4, CD40, CD40LG, CD47, CD69, CD81, CD86, CDA, CDC25A, CDC25B, CDC25C, CDC42, CDC42BPA, CDC42BPB, CDC45, CDK1, CDK13, CDK14, CDK15, CDK17, CDK18, CDK2, CDK3, CDK4, CDK5, CDK5R1, CDK6, CDK8, CDK9, CDKL5, CDKN1B, CDKN2A, CDKN3, CDYL2, CEACAM1, CEBPD, CELA1, CERT1, CES1, CETP, CFH, CFTR, CHAT, CHD3, CHEK1, CHEK2, CHRM1, CHRM2, CHRM3, CHRM4, CHRM5, CHRNA1, CHRNA2, CHRNA3, CHRNA4, CHRNA7, CHRNB1, CHRNB2, CHRNB4, CHRND, CHUK, CIITA, CILK1, CIRBP, CISD1, CLDN5, CLDN7, CLIP2, CLK1, CLK2, CLK3, CLOCK, CMA1, CNOT7, CNR1, CNR2, COL11A2, COL4A1, COL4A2, COLQ, COMT, COX8A, COXFA4, COXFA4L2, CPA3, CPB2, CPN1, CPT1A, CPT1B, CPT2, CREB1, CREBBP, CRH, CRHBP, CRP, CRYZ, CS, CSF2, CSF3, CSF3R, CSNK1A1, CSNK1A1L, CSNK1D, CSNK1E, CSNK1G2, CSNK1G3, CSNK2A1, CSNK2A2, CSNK2B, CSRP3, CTBP2, CTDSP1, CTRB1, CTSB, CTSD, CTSG, CTSH, CTSK, CTSL, CTSV, CXADR, CXCL10, CXCL12, CXCL16, CXCL2, CXCR1, CXCR2, CXCR3, CXCR4, CXCR6, CYBA, CYBB, CYP11B1, CYP17A1, CYP19A1, CYP1A1, CYP1A2, CYP1B1, CYP24A1, CYP26A1, CYP26B1, CYP27A1, CYP27B1, CYP2B6, CYP2C19, CYP2C8, CYP2C9, CYP2D6, CYP2E1, CYP2J2, CYP3A4, CYP3A5, CYP4A11, CYP4F2, CYP51A1, CYSLTR1, DAGLA, DAO, DAPK1, DAPK2, DAPK3, DBH, DCK, DCLK3, DCX, DDC, DECR1, DEFB1, DEFB4A, DGUOK, DHCR7, DHFR, DHFR2, DHODH, DMPK, DMXL2, DNM1, DNMT1, DNMT3A, DNMT3B, DNPEP, DOT1L, DPP4, DPYD, DRD1, DRD2, DRD3, DRD4, DRD5, DSTYK, DTYMK, DUSP22, DUSP3, DVL1, DYNLL1, DYRK1A, DYRK1B, DYRK2, DYRK3, DYRK4, EBP, ECE1, EDN1, EDNRA, EDNRB, EEF1A1, EEF1A2, EEF2K, EFNA5, EGF, EGFR, EGLN1, EGR1, EGR2, EHMT1, EHMT2, EIF2S1, EIF4H, ELANE, ELAVL1, ELN, ENG, ENO2, ENPEP, ENPP1, ENPP2, ENSA, ENTPD1, ENTPD2, EP300, EPAS1, EPHA1, EPHA2, EPHA4, EPHA5, EPHA6, EPHA7, EPHA8, EPHB1, EPHB2, EPHB3, EPHB4, EPHX1, EPHX2, EPN1, ERAP1, ERBB2, ERBB3, ERBB4, ERCC1, ERCC2, ERCC4, ERCC5, ERCC6, ERCC6L, ERN1, ESR1, ESR2, ESRRA, ESRRB, ESRRG, EZH1, EZH2, EZR, F10, F11, F12, F13A1, F2, F2R, F2RL3, F3, F5, F7, F8, F9, FAAH, FABP1, FABP3, FABP4, FABP5, FABP6, FADD, FADS1, FAS, FASLG, FBN1, FBN2, FCN2, FDFT1, FDPS, FEN1, FFAR1, FGA, FGB, FGF1, FGF13, FGF2, FGG, FGR, FH, FKBP1A, FKBP4, FKBP5, FLG, FLNA, FLT1, FLT3, FLT4, FNTA, FNTB, FOLH1, FOS, FPR1, FPR2, FSHR, FTO, FUCA1, FUT4, FXN, FYN, G6PC1, G6PD, GABBR1, GABBR2, GABRA1, GABRA2, GABRA3, GABRA6, GABRB1, GABRB2, GABRB3, GABRG2, GABRR2, GALNT2, GAMT, GAPDH, GAPDHS, GAS6, GATA3, GATA4, GBA1, GC, GCGR, GCH1, GDA, GDF10, GDNF, GFAP, GFER, GGCX, GGPS1, GH1, GHR, GHRL, GHSR, GIP, GIPR, GJA1, GLA, GLI1, GLI2, GLI3, GLO1, GLP1R, GLRA1, GLRB, GNAI1, GNAI3, GNAO1, GNAQ, GNB1, GNB3, GNG2, GOLGB1, GP1BA, GP6, GP9, GPBAR1, GPR17, GPR18, GPX1, GPX4, GRIA1, GRIA2, GRIA3, GRIA4, GRIK1, GRIK2, GRIK3, GRIK5, GRIN1, GRIN2A, GRIN2B, GRK1, GRK4, GRK6, GRM2, GRM4, GRM6, GRM7, GRPR, GSK3A, GSK3B, GSR, GSTA1, GSTK1, GSTM1, GTF2I, GUSB, HAAO, HAMP, HAO1, HARS1, HAS2, HBA1, HBA2, HBB, HCAR1, HCAR2, HCAR3, HCK, HCN4, HCRTR1, HDAC1, HDAC10, HDAC11, HDAC2, HDAC3, HDAC4, HDAC5, HDAC6, HDAC7, HDAC8, HDAC9, HGFAC, HIF1A, HIF1AN, HIPK4, HK1, HK2, HKDC1, HLA-A, HLA-DPB1, HLA-DRB1, HLCS, HMGB1, HMGCR, HMOX1, HNF4A, HOMER2, HOMER3, HP, HPD, HPGD, HPGDS, HPRT1, HRAS, HRH1, HRH2, HSD11B1, HSD11B2, HSD17B10, HSD17B3, HSD17B7, HSD3B1, HSP90AA1, HSPA1A, HSPA1B, HSPA1L, HSPA2, HSPA4, HSPA5, HSPA6, HSPA8, HSPA9, HSPB1, HSPB2, HSPD1, HTR1A, HTR1B, HTR1D, HTR1E, HTR1F, HTR2A, HTR2B, HTR2C, HTR3A, HTR4, HTR5A, HTR6, HTR7, HTRA2, IARS1, ICAM1, ICMT, IDE, IDO1, IFNB1, IGF1, IGF1R, IGF2R, IGFALS, IGFBP1, IGFBP2, IGFBP3, IGFBP4, IGFBP5, IGFBP6, IKBKB, IKBKG, IL10, IL13, IL16, IL17A, IL18, IL1A, IL1B, IL2, IL4, IL4R, IL5, IL5RA, IL6, IL6R, IL6ST, IMPA2, IMPDH1, IMPDH2, INPP5D, INPPL1, INS, IRF1, IRF3, ITGA2, ITGA2B, ITGAL, ITGAV, ITGB2, ITGB3, ITPK1, JAG1, JAK2, JUN, JUNB, JUND, KALRN, KAT2B, KAT5, KCNA1, KCNA10, KCNA2, KCNA3, KCNA4, KCNA5, KCNB1, KCNB2, KCND3, KCNH2, KCNK2, KCNK3, KCNK9, KCNMA1, KCNN2, KCNN3, KCNN4, KCNQ1, KDM1A, KDM2A, KDM2B, KDM4A, KDM4B, KDM4C, KDM4D, KDM5A, KDM5B, KDM5C, KDM6B, KDR, KIF11, KISS1R, KIT, KLF5, KLK1, KLK2, KLK5, KLKB1, KMO, KRAS, KRIT1, KYNU, L3MBTL1, L3MBTL3, LAMC2, LAP3, LCK, LCN2, LCT, LDHA, LDHB, LDLR, LEP, LGALS1, LGALS2, LGALS3, LGALS4, LGALS7B, LGALS8, LGALS9, LGALS9B, LGALS9C, LGMN, LHCGR, LIG1, LIMK1, LIPC, LIPF, LMNA, LNPEP, LOXL2, LPA, LPAR1, LPAR2, LPAR3, LPAR4, LPAR5, LPAR6, LPL, LRP1, LRP6, LRP8, LRRK2, LSAMP, LSM6, LSS, LTA, LTA4H, LTB4R, LTBR, LTC4S, LTK, LY96, LYN, LYPLA1, LYPLA2, MADD, MAG, MAGI3, MAK, MALT1, MAN2A1, MAOA, MAOB, MAP2K1, MAP2K2, MAP2K5, MAP3K11, MAP3K5, MAP3K7, MAP6, MAPK1, MAPK10, MAPK11, MAPK12, MAPK13, MAPK14, MAPK15, MAPK8, MAPK9, MAPKAPK2, MAPT, MARK2, MARK4, MAT1A, MAX, MB, MBL2, MBNL1, MBNL2, MBP, MC1R, MC3R, MC4R, MC5R, MCL1, MDH1, MDH2, MDM4, MET, METAP1, MGLL, MGMT, MIF, MITF, MLNR, MLXIPL, MLYCD, MME, MMP1, MMP10, MMP11, MMP12, MMP13, MMP14, MMP15, MMP16, MMP17, MMP2, MMP20, MMP26, MMP3, MMP7, MMP8, MMP9, MNAT1, MOG, MPG, MSR1, MT-CO1, MT-CO3, MT-CYB, MT-ND1, MT-ND2, MT-ND3, MT-ND4, MT-ND4L, MT-ND5, MT-ND6, MT2A, MT3, MTHFR, MTNR1A, MTNR1B, MTOR, MTR, MTTP, MUSK, MYC, MYLK, NAE1, NAMPT, NCOA1, NCOA2, NCOA3, NCOR1, NCOR2, NDUFA1, NDUFA10, NDUFA11, NDUFA12, NDUFA13, NDUFA2, NDUFA3, NDUFA5, NDUFA6, NDUFA7, NDUFA8, NDUFA9, NDUFAB1, NDUFAF1, NDUFAF3, NDUFB1, NDUFB10, NDUFB11, NDUFB2, NDUFB3, NDUFB4, NDUFB5, NDUFB6, NDUFB7, NDUFB8, NDUFB9, NDUFC1, NDUFC2, NDUFS1, NDUFS2, NDUFS3, NDUFS4, NDUFS5, NDUFS6, NDUFS7, NDUFS8, NDUFV1, NDUFV2, NDUFV3, NEDD4L, NEK2, NEK6, NEU3, NFE2L2, NFKB1, NFKBIA, NGF, NGFR, NKX2-5, NLRP1, NMBR, NMUR2, NOD1, NOD2, NOP2, NOS1, NOS2, NOS3, NOTCH1, NOTCH3, NOX1, NOX4, NPBWR1, NPEPPS, NPPA, NPPB, NPR3, NPSR1, NPY, NPY2R, NPY5R, NQO1, NQO2, NR0B1, NR0B2, NR1H2, NR1H3, NR1H4, NR1I2, NR1I3, NR2E3, NR3C1, NR3C2, NR4A1, NR4A2, NR4A3, NR5A1, NRAS, NRG1, NT5E, NTF3, NTRK2, NUAK1, ODC1, OGG1, OGT, OPA1, OPRD1, OPRK1, OPRL1, OPRM1, OXER1, P2RX1, P2RY1, P2RY10, P2RY11, P2RY12, P2RY14, P2RY2, P2RY4, P2RY6, P4HB, PABPC1, PAFAH1B2, PAK1, PAM, PARG, PARK7, PARP1, PAWR, PAX8, PBK, PBRM1, PCNA, PCSK1, PCSK2, PCSK5, PCSK6, PCSK7, PDCD10, PDCD4, PDE11A, PDE1A, PDE3A, PDE4B, PDE4C, PDE4D, PDE5A, PDF, PDGFA, PDGFRA, PDGFRB, PDK1, PDK3, PDK4, PDPK1, PECAM1, PF4, PGD, PGF, PGM1, PGR, PHF8, PHGDH, PHKG2, PHLPP2, PIK3C2G, PIK3CA, PIK3CB, PIK3CD, PIK3CG, PIK3R1, PIM1, PIM2, PIM3, PIN1, PIN4, PIP5K1C, PITX2, PKN1, PKN2, PLA2G1B, PLA2G2A, PLA2G4A, PLA2G4B, PLA2G4C, PLAA, PLAT, PLAU, PLAUR, PLCG1, PLCG2, PLD1, PLEC, PLG, PMM2, PNP, POLA1, POLB, POLG, POLH, POLI, POLK, POLL, POLM, PON2, PPARA, PPARD, PPARG, PPARGC1A, PPBP, PPIA, PPIB, PPID, PPIG, PREP, PRKAA1, PRKAA2, PRKAB2, PRKACA, PRKAR1A, PRKCA, PRKCB, PRKCD, PRKCE, PRKCG, PRKCH, PRKCQ, PRKCZ, PRKD2, PRKD3, PRKDC, PRKG1, PRKG2, PRKX, PRMT1, PRMT7, PRNP, PROCR, PRPF8, PRTN3, PSEN1, PSMA6, PSMB5, PSMB7, PSMB8, PSMB9, PSMD14, PSMD9, PTAFR, PTGDR, PTGER1, PTGER2, PTGER3, PTGER4, PTGFR, PTGIR, PTGIS, PTGS1, PTGS2, PTK2, PTP4A3, PTPN1, PTPN11, PTPN12, PTPN13, PTPN2, PTPN6, PTPN7, PTPRA, PTPRB, PTPRC, PTPRCAP, PTPRF, PTPRG, PTPRS, PTPRZ1, PYGB, PYGL, PYGM, QDPR, QTRT1, RABGGTA, RAC1, RAD51, RAD52, RAF1, RAPSN, RARA, RARB, RARG, RARS1, RASGRP1, RB1, RBM8A, RBP4, RCAN1, RCE1, RCOR1, REL, RELA, REN, REST, RET, RFC2, RHO, RHOA, RIPK2, RNASEH1, RNASEL, RNPEP, ROCK1, ROCK2, RORA, RORC, RPA1, RPL28, RPS6KA2, RPS6KA3, RPS6KA5, RPS6KB2, RRM1, RUNX1, RUNX1T1, RUVBL1, RUVBL2, RXRA, RXRB, RXRG, RYR1, RYR2, S100A1, S100B, S1PR1, S1PR2, S1PR3, S1PR4, S1PR5, SAA1, SAE1, SAT1, SCN2A, SCN3A, SCN5A, SCN8A, SDHA, SDHB, SDHC, SDHD, SELE, SELL, SELP, SENP1, SENP2, SENP6, SENP7, SENP8, SERPINA3, SERPINB2, SERPINB6, SERPINC1, SERPINE2, SERPINF1, SERPINH1, SERPINI1, SETD2, SETD7, SETDB1, SGK1, SGK2, SH3PXD2A, SHBG, SHC1, SHH, SHMT1, SI, SIGMAR1, SIRT1, SIRT5, SLC11A2, SLC12A2, SLC12A5, SLC15A1, SLC16A1, SLC16A2, SLC18A2, SLC18A3, SLC1A1, SLC1A2, SLC1A3, SLC1A5, SLC22A1, SLC22A2, SLC22A3, SLC25A20, SLC2A1, SLC5A1, SLC5A7, SLC6A2, SLC6A3, SLC6A4, SLC9A1, SMAD1, SMAD3, SMARCA2, SMARCA4, SMO, SMPD2, SMS, SMURF2, SNCA, SOAT1, SOAT2, SOD1, SOD2, SORBS1, SORT1, SPG7, SPHK1, SPHK2, SPR, SPTLC1, SPTLC2, SQLE, SRC, SREBF1, SREBF2, SRF, SRM, SRPK1, SRSF3, SSTR1, SSTR2, SSTR3, SSTR4, SSTR5, ST3GAL3, STAT1, STAT2, STAT3, STIM1, STK3, STK32A, STK35, SUCNR1, SULT1E1, SUV39H1, SYK, SYT1, TAAR1, TAB1, TAC1, TACR1, TACR2, TACR3, TAOK1, TAOK3, TARS1, TAS1R1, TAS1R2, TAS2R14, TAS2R31, TAS2R50, TBL1X, TBL2, TBX3, TBXA2R, TCF4, TCF7L2, TDO2, TDP1, TDP2, TERT, TFAM, TFPI2, TGFB1, TGM1, TGM2, TH, THBS1, THRA, THRB, TIMP1, TK1, TK2, TLR2, TLR3, TLR4, TLR7, TLR8, TLR9, TMBIM6, TMED9, TMPRSS6, TNF, TNFRSF11B, TNFRSF12A, TNFRSF1A, TNFSF10, TNFSF12, TNKS, TNKS2, TNNC1, TNNI3, TNNT2, TOLLIP, TOP1, TOP2A, TOP2B, TP53, TPH1, TPMT, TPP2, TRAF1, TRAF6, TRAP1, TREX1, TRIB1, TRPM7, TRPV1, TRPV4, TUBB1, TUBB3, TXN, TYMP, TYMS, TYR, TYRP1, UBA2, UBE2I, UBE2Z, UBLCP1, UCHL1, UCKL1, UCN, UCP2, ULK2, UMPS, UQCRC1, UQCRH, USP4, USP5, UTS2R, VCAM1, VCP, VDR, VEGFA, VHL, VKORC1, VLDLR, VRK2, VWF, WARS1, WDR12, WNT2B, WRN, XBP1, XPO1, XRCC1, YARS1, YES1, YWHAG, ZBTB16, ZFHX3, ZMPSTE24
Column: Table8.xlsx-Table_S8_Dis-Tar_network-Gene
Caption: Click here for additional data file

Genes (1628): A2M, ABCA1, ABCB1, ABCC6, ABCC8, ABCG2, ACAD9, ACCS, ACD, ACE, ACE2, ACSM3, ACSS2, ACTA2, ACVR2A, ACVR2B, ACVRL1, ADAM17, ADAMTS1, ADAMTS13, ADCY9, ADCYAP1R1, ADD1, ADH1B, ADH1C, ADK, ADM, ADORA1, ADORA2A, ADORA2B, ADORA3, ADRA1B, ADRA1D, ADRA2A, ADRA2B, ADRA2C, ADRB1, ADRB2, ADRB3, AFP, AGA, AGER, AGO2, AGT, AGTR1, AGTR2, AGXT2, AHCY, AHSG, AIFM1, AK1, AKR1A1, AKT1, AKT2, ALB, ALDH1A1, ALDH1L1, ALDH2, ALDH5A1, ALDH7A1, ALOX5, ALOX5AP, ALPG, ANGPT1, ANGPT2, ANGPTL3, ANK2, ANXA1, ANXA2, AP2B1, APEX1, APLNR, APOA1, APOA5, APOB, APOC3, APOD, APOE, APOH, APOL1, APP, APRT, AQP4, AR, ARC, AREG, ARL6IP6, ARR3, ASCL1, ASPG, ATF3, ATIC, ATM, ATP1A1, ATP2B1, ATP5F1A, ATP5F1B, ATP5F1C, AURKB, AVP, AVPR2, B4GALT1, BACE1, BACE2, BAD, BARD1, BAX, BAZ1B, BCL2, BCL2A1, BCL2L1, BCL2L2, BDNF, BECN1, BHMT, BID, BIRC5, BLK, BMP1, BMP7, BNIP3, BNIP3L, BRAF, BRCA2, C3, C4B, C5, C5AR1, CA12, CA9, CACNA1A, CAD, CALD1, CALM1, CALM2, CALM3, CAMK1, CAMK2A, CAMK2B, CAMK2D, CAMK2G, CAMK4, CAMKK1, CAMKK2, CAPN1, CAPN2, CAPNS1, CARD8, CARTPT, CASP2, CASP3, CASP6, CASP7, CASP8, CASP9, CASQ1, CASR, CASZ1, CAT, CAV1, CBFA2T2, CBFB, CBS, CCDC88A, CCKAR, CCKBR, CCL11, CCL2, CCL22, CCL3, CCL4, CCL4L2, CCL7, CCM2, CCNA2, CCNB1, CCND1, CCND3, CCNE1, CCNE2, CCNH, CCNT1, CCR2, CCR4, CCR5, CCR6, CCS, CD14, CD34, CD36, CD4, CD40, CD40LG, CD47, CD68, CD81, CD86, CDC25A, CDC25B, CDC25C, CDC42, CDC42BPA, CDC42BPB, CDC45, CDCA5, CDK1, CDK13, CDK14, CDK15, CDK17, CDK18, CDK2, CDK3, CDK4, CDK5, CDK5R1, CDK6, CDK8, CDK9, CDKAL1, CDKN1B, CDKN2A, CDKN2B, CDKN3, CEACAM1, CEBPD, CERT1, CES1, CES2, CETP, CFH, CFTR, CHAT, CHD3, CHEK1, CHEK2, CHMP2B, CHRM1, CHRM2, CHRM3, CHRM4, CHRM5, CHRNA2, CHRNA3, CHRNA4, CHRNA7, CHRNB2, CHRNB4, CHRND, CHRNG, CHUK, CIITA, CILK1, CIRBP, CLDN1, CLDN7, CLIP2, CLK1, CLK2, CLK3, CLOCK, CMA1, CNOT7, CNR1, CNR2, COL11A2, COL4A1, COL4A2, COLQ, COMT, COX8A, COXFA4, COXFA4L2, CPB2, CPN1, CPT1A, CPT1B, CPT2, CREB1, CREBBP, CRH, CRIP3, CRP, CRTC1, CS, CSF2, CSF3R, CSNK1A1, CSNK1D, CSNK1E, CSNK1G2, CSNK1G3, CSNK2A1, CSNK2A2, CSNK2B, CST3, CTBP2, CTSB, CTSD, CTSG, CXADR, CXCL10, CXCL12, CXCL16, CXCL2, CXCR1, CXCR2, CXCR3, CXCR4, CXCR6, CYBA, CYBB, CYP11B2, CYP19A1, CYP2C8, CYP3A4, CYP3A5, CYP51A1, CYSLTR1, DAPK1, DAPK2, DAPK3, DCLK3, DCTN5, DCX, DDAH1, DDAH2, DDC, DECR1, DEFB1, DEFB4A, DGUOK, DHCR7, DHODH, DHX40, DMXL2, DNASE1, DNM1, DNMT1, DNMT3A, DNMT3B, DOT1L, DPP4, DPYD, DRD1, DRD2, DRD3, DRD4, DRD5, DTYMK, DUSP3, DVL1, DYNLL1, DYRK1A, DYRK1B, DYRK2, DYRK3, DYRK4, EBP, ECE1, EDIL3, EDN1, EDNRA, EDNRB, EEF1A1, EEF1A2, EEF2K, EFNA5, EGF, EGFL7, EGFR, EGR1, EGR2, EHMT1, EHMT2, EIF2S1, EIF4H, ELANE, ELAVL1, ELN, ENG, ENO2, ENPEP, ENPP4, ENSA, EP300, EPAS1, EPCAM, EPHA1, EPHA2, EPHA4, EPHA5, EPHA7, EPHB1, EPHB2, EPHB3, EPHB4, EPHX1, EPHX2, EPN1, EPO, ERBB2, ERBB3, ERBB4, ERCC1, ERCC2, ERCC4, ERCC5, ERCC6, ERCC6L, ESR1, ESR2, ESRRA, ESRRB, ESRRG, EZH1, EZH2, EZR, F11, F11R, F12, F13A1, F2, F2R, F2RL3, F3, F5, F7, F8, F9, FABP1, FABP2, FABP4, FABP5, FABP6, FADD, FADS1, FARP1, FAS, FASLG, FBN1, FBN2, FCN2, FDFT1, FDPS, FEN1, FFAR1, FGA, FGB, FGF1, FGF13, FGF2, FGF21, FGG, FGR, FH, FKBP1A, FKBP4, FKBP5, FLAD1, FLG, FLNA, FLT1, FLT3, FLT4, FMNL2, FNTA, FNTB, FOS, FOXF2, FPR1, FPR2, FSHR, FUCA1, FUNDC2, FXN, FYN, G6PD, GABBR1, GABBR2, GABRA1, GABRB1, GABRB2, GABRB3, GABRG2, GABRR2, GAMT, GAPDH, GAPDHS, GAS6, GATA3, GATA4, GATM, GBA1, GBA2, GC, GCGR, GCH1, GCHFR, GCKR, GDA, GDF15, GFAP, GFER, GGCX, GGPS1, GH1, GHR, GHRL, GHSR, GIP, GIPR, GJA1, GLA, GLI1, GLI2, GLI3, GLO1, GLP1R, GLRB, GLTP, GNAI1, GNAI3, GNAO1, GNAQ, GNB1, GNB3, GNG2, GNLY, GOLGB1, GORASP1, GP1BA, GP6, GP9, GPBAR1, GPR17, GPR18, GPX1, GPX4, GRIA1, GRIA2, GRIA3, GRIA4, GRIK1, GRIK2, GRIK3, GRIK5, GRIN1, GRIN2A, GRIN2B, GRK1, GRK4, GRK6, GRM2, GRM4, GRM6, GRM7, GRPEL1, GRPR, GSK3A, GSK3B, GSR, GSTA1, GSTK1, GSTO1, GTF2I, GTF2IRD1, GUSB, HABP2, HAO1, HAP1, HARS1, HAS2, HBA1, HBA2, HBB, HCAR1, HCAR2, HCAR3, HCK, HCN4, HCRTR1, HDAC1, HDAC10, HDAC2, HDAC3, HDAC4, HDAC5, HDAC6, HDAC7, HDAC8, HDAC9, HFE, HGFAC, HIF1A, HIF1AN, HIPK4, HK1, HK2, HLA-A, HLA-DPB1, HLA-DRB1, HLA-G, HMGB1, HMGCR, HMOX1, HNF4A, HOMER1, HOMER2, HOMER3, HP, HPGD, HPGDS, HPN, HRAS, HRH1, HRH2, HSD11B1, HSD11B2, HSD17B1, HSD17B10, HSD17B3, HSD17B7, HSD3B1, HSP90AA1, HSPA1A, HSPA1B, HSPA1L, HSPA2, HSPA4, HSPA5, HSPA6, HSPA8, HSPA9, HSPB1, HSPB2, HSPB3, HSPD1, HTR1A, HTR1B, HTR1D, HTR1E, HTR1F, HTR2A, HTR2B, HTR2C, HTR3A, HTR3B, HTR4, HTR5A, HTR6, HTR7, HTRA1, HTRA2, IARS1, ICAM1, ICMT, IDE, IDO1, IDS, IFNB1, IGF1, IGF1R, IGF2R, IGFALS, IGFBP3, IGFBP4, IGFBP5, IKBKB, IKBKG, IL10, IL11, IL12A, IL13, IL16, IL17A, IL17B, IL18, IL18RAP, IL1A, IL1B, IL2, IL4, IL4R, IL5, IL5RA, IL6R, IL6ST, IMPDH1, IMPDH2, INPP5D, INPPL1, INS, IRF1, IRF3, IRF4, IRF9, IRX4, ITGA2, ITGA2B, ITGAL, ITGAV, ITGB2, ITGB3, ITPK1, JAG1, JAK2, JPH3, JUN, JUNB, JUND, KALRN, KAT2B, KAT5, KCNA1, KCNA10, KCNA2, KCNA3, KCNA4, KCNA5, KCNA6, KCNA7, KCNB2, KCND3, KCNH2, KCNH6, KCNH7, KCNK17, KCNK2, KCNK9, KCNMA1, KCNN2, KCNN3, KCNN4, KCNQ1, KDM1A, KDM2A, KDM2B, KDM3A, KDM4A, KDM4B, KDM4C, KDM4D, KDM5A, KDM5B, KDM5C, KDM6B, KDR, KIF11, KIF1B, KIF20A, KIF6, KISS1R, KIT, KLF2, KLF5, KLK2, KLK4, KLK6, KLK7, KLKB1, KMO, KMT2A, KRAS, KRIT1, KYNU, L3MBTL1, LAMA1, LAMC2, LAP3, LARS1, LARS2, LCK, LCT, LDHA, LDHB, LDLR, LEP, LGALS1, LGALS2, LGALS3, LGALS4, LGALS7, LGALS7B, LGMN, LHCGR, LIF, LIG1, LIMK1, LIPC, LIPF, LLGL2, LMNA, LNPEP, LPA, LPAR1, LPAR2, LPAR3, LPAR4, LPAR5, LPAR6, LPL, LRCH1, LRP1, LRP6, LRP8, LRRFIP1, LRRK2, LSM6, LSS, LTA, LTA4H, LTB4R, LTB4R2, LTBR, LTC4S, LTK, LY96, LYN, LYPLA1, LYPLA2, MADD, MAG, MAGI3, MAK, MALT1, MAML3, MAN2A1, MAN2B1, MAOA, MAOB, MAP2K1, MAP2K2, MAP2K5, MAP3K11, MAP3K5, MAP3K7, MAP6, MAPK1, MAPK10, MAPK11, MAPK12, MAPK13, MAPK14, MAPK15, MAPK8, MAPK9, MAPKAPK2, MAPT, MARK2, MARK4, MASP2, MAT1A, MAX, MB, MBL2, MBNL1, MBNL2, MBNL3, MBP, MC1R, MC3R, MC4R, MC5R, MCL1, MDH1, MDH2, MDM4, MEPE, MET, METTL18, MFN2, MGLL, MGMT, MIF, MIP, MITF, MLNR, MLXIPL, MMD, MME, MMEL1, MMP1, MMP10, MMP11, MMP12, MMP13, MMP14, MMP16, MMP2, MMP25, MMP26, MMP3, MMP7, MMP9, MMRN1, MNAT1, MPG, MSC, MSR1, MT-CO1, MT-CO2, MT-CO3, MT-CYB, MT-ND1, MT-ND2, MT-ND3, MT-ND4, MT-ND4L, MT-ND5, MT-ND6, MT2A, MTHFR, MTNR1A, MTNR1B, MTOR, MTR, MTRR, MTX1, MUSK, MYC, MYH14, MYH15, MYLK, NAA25, NAAA, NAE1, NAMPT, NCOA1, NCOA2, NCOA3, NCOR1, NCOR2, NDUFA1, NDUFA10, NDUFA11, NDUFA12, NDUFA13, NDUFA2, NDUFA3, NDUFA5, NDUFA6, NDUFA7, NDUFA8, NDUFA9, NDUFAB1, NDUFAF1, NDUFAF3, NDUFAF4, NDUFB1, NDUFB10, NDUFB11, NDUFB2, NDUFB3, NDUFB4, NDUFB5, NDUFB6, NDUFB7, NDUFB8, NDUFB9, NDUFC1, NDUFC2, NDUFS1, NDUFS2, NDUFS3, NDUFS4, NDUFS5, NDUFS6, NDUFS7, NDUFS8, NDUFV1, NDUFV2, NDUFV3, NEDD4L, NEIL1, NEK2, NEK6, NES, NFE2L2, NFKB1, NFKBIA, NGB, NGF, NGFR, NISCH, NKX2-5, NLRP1, NLRP3, NMBR, NMUR2, NOD1, NOD2, NOP2, NOS1, NOS2, NOS3, NOTCH1, NOTCH3, NPBWR1, NPC1L1, NPEPPS, NPPA, NPPB, NPR3, NPSR1, NPY, NPY2R, NPY5R, NQO1, NQO2, NR0B1, NR0B2, NR1H2, NR1H3, NR1H4, NR1I2, NR1I3, NR2E3, NR3C1, NR3C2, NR4A1, NR4A2, NR4A3, NR5A1, NRAS, NRG1, NT5E, NTF3, NTRK2, NUAK1, OCLN, ODC1, OGG1, OGT, OLR1, OMG, OPA1, OPRD1, OPRK1, OPRL1, OPRM1, OR10A4, ORAI1, OXER1, P2RY1, P2RY10, P2RY11, P2RY12, P2RY14, P2RY2, P2RY4, P2RY6, P4HA1, P4HB, PABPC1, PADI4, PAEP, PAFAH1B2, PAK1, PAM, PAOX, PAPPA2, PARG, PARK7, PARP1, PARP10, PARP14, PARP15, PAWR, PAX8, PBK, PBRM1, PC, PCNA, PCSK1, PCSK2, PCSK6, PCSK7, PCSK9, PDCD10, PDCD4, PDE11A, PDE1A, PDE3A, PDE4B, PDE4C, PDE4D, PDE4DIP, PDE5A, PDF, PDGFA, PDGFD, PDGFRA, PDGFRB, PDK1, PDK3, PDK4, PDPK1, PECAM1, PF4, PGD, PGF, PGM1, PGR, PHF20L1, PHF8, PHGDH, PHKG2, PHLPP2, PIK3C2G, PIK3CA, PIK3CB, PIK3CD, PIK3CG, PIK3R1, PIM1, PIM2, PIM3, PIN1, PIN4, PINK1, PIP5K1C, PITX2, PKD1L3, PKN1, PKN2, PLA2G15, PLA2G1B, PLA2G2A, PLA2G4A, PLA2G4B, PLA2G4C, PLA2G5, PLA2G6, PLA2G7, PLAA, PLAT, PLAU, PLAUR, PLCG1, PLCG2, PLD1, PLEC, PLG, PLIN1, PLK2, PM20D1, PMM2, PNMT, PNP, POLA1, POLB, POLG, POLH, POLI, POLK, POLL, POLM, PON1, PON2, POU2F3, PPARA, PPARD, PPARG, PPARGC1A, PPBP, PPIA, PPIB, PPID, PPIG, PPP1R1B, PREP, PRH1, PRKAA1, PRKAA2, PRKAB2, PRKACA, PRKAG2, PRKAR1A, PRKCA, PRKCB, PRKCD, PRKCE, PRKCG, PRKCH, PRKCQ, PRKCZ, PRKD2, PRKD3, PRKDC, PRKG1, PRKG2, PRKX, PRL, PRMT1, PRMT7, PRNP, PROCR, PROS1, PROZ, PRPF8, PRRC2A, PRSS1, PRTN3, PSEN1, PSMA6, PSMB5, PSMB7, PSMB8, PSMB9, PSMD14, PSMD9, PTAFR, PTGDR, PTGER1, PTGER2, PTGER3, PTGER4, PTGES, PTGFR, PTGIR, PTGIS, PTGR1, PTGS1, PTGS2, PTK2, PTK6, PTP4A3, PTPN1, PTPN11, PTPN12, PTPN13, PTPN2, PTPN22, PTPN6, PTPN7, PTPRA, PTPRB, PTPRC, PTPRCAP, PTPRF, PTPRG, PTPRS, PTPRZ1, PYGB, PYGL, PYGM, QTRT1, RABGGTA, RABGGTB, RAC1, RAD51, RAD52, RAF1, RAMP1, RAPGEF3, RAPSN, RARA, RARB, RARG, RARS1, RASGRP1, RASGRP3, RASIP1, RB1, RBBP9, RBM45, RBM8A, RBP4, RCAN1, RCE1, RCOR1, REL, RELA, REN, RENBP, REST, RET, RETN, RFC2, RGS7, RHO, RHOA, RIPK2, RNASE1, RNASEH1, RNASEL, RNF146, ROBO3, ROCK1, ROCK2, RORA, RORC, RPA1, RPL28, RPS6KA2, RPS6KA3, RPS6KA5, RPS6KB2, RRM1, RUNX1, RUNX1T1, RUVBL1, RUVBL2, RXRA, RXRB, RXRG, RYR1, RYR2, RYR3, S100A1, S100A5, S100B, S1PR1, S1PR2, S1PR3, S1PR4, S1PR5, SAA1, SACM1L, SAE1, SAMHD1, SAT1, SCN2A, SCN3A, SCN4A, SCN5A, SCN8A, SDHA, SDHAF2, SDHB, SDHC, SDHD, SELE, SELL, SELP, SELPLG, SEMA3A, SEMA5B, SEMA6A, SENP1, SENP2, SENP6, SENP7, SENP8, SERPINA3, SERPINA6, SERPINB2, SERPINB6, SERPINC1, SERPINE1, SERPINE2, SERPINF1, SERPINH1, SERPINI1, SETD2, SETD7, SETDB1, SGK1, SGK2, SH2B3, SH3PXD2A, SHBG, SHC1, SHH, SHMT1, SI, SIGMAR1, SIK3, SIRT1, SIRT3, SIRT5, SLC10A1, SLC10A2, SLC11A2, SLC12A2, SLC13A5, SLC15A1, SLC16A1, SLC18A2, SLC18A3, SLC1A1, SLC1A2, SLC1A4, SLC1A5, SLC22A1, SLC22A2, SLC22A3, SLC22A6, SLC23A1, SLC25A20, SLC2A1, SLC37A4, SLC44A2, SLC5A1, SLC5A7, SLC6A2, SLC6A3, SLC6A4, SLC6A9, SLC7A5, SLC8A1, SLC9A1, SLCO1A2, SLCO1B1, SLCO2B1, SLPI, SMAD1, SMAD3, SMARCA2, SMARCA4, SMO, SMOX, SMPD2, SMS, SMURF2, SNAP91, SNCA, SOAT1, SOD1, SOD2, SORBS1, SORT1, SPG7, SPHK1, SPHK2, SPP1, SPR, SPSB4, SPTLC1, SPTLC2, SQLE, SRC, SRD5A1, SRD5A2, SREBF1, SREBF2, SRF, SRM, SRPK1, SRSF3, SSTR1, SSTR2, SSTR3, SSTR4, SSTR5, ST14, ST3GAL1, ST3GAL3, STAT1, STAT2, STAT3, STAT4, STIM1, STK17A, STK17B, STK3, STK32A, STK35, SUCNR1, SUGP1, SULT1E1, SUV39H1, SYK, SYT1, TAAR1, TAB1, TAC1, TACR1, TACR2, TACR3, TAOK1, TAOK3, TARS1, TAS1R3, TAS2R14, TAS2R31, TAS2R50, TBC1D9, TBCEL, TBL1X, TBL2, TBX3, TBXA2R, TBXAS1, TCF4, TCF7L2, TCN2, TDO2, TDP1, TDP2, TEAD1, TEK, TERT, TFAM, TFPI2, TGFB1, TGFBI, TGFBR3, TGM1, TGM2, TGM3, TH, THBD, THBS1, THRA, THRB, TICAM1, TIMP1, TIMP2, TIMP3, TIPARP, TK1, TK2, TLR2, TLR3, TLR4, TLR7, TLR8, TLR9, TMBIM6, TMED9, TMEM127, TNF, TNFAIP6, TNFRSF12A, TNFRSF13B, TNFRSF1A, TNFSF10, TNFSF12-TNFSF13, TNFSF14, TNKS, TNKS2, TNNC1, TNNI3, TNNT2, TOLLIP, TOP1, TOP2A, TOP2B, TP53, TPH1, TPMT, TPP2, TPPP, TPSAB1, TRAF1, TRAF6, TRAP1, TREM2, TREX1, TRIB1, TRIM13, TRIM69, TRMU, TRPM7, TRPV1, TRPV2, TRPV4, TSPAN2, TSPO, TSSK1B, TSSK2, TTR, TUBB1, TUBB3, TULP2, TXN, TXNRD1, TXNRD2, TYMP, TYMS, TYRP1, UBA2, UBE2I, UBE2Z, UBLCP1, UBR3, UCHL1, UCKL1, UCN, UCP2, UGCG, UGT1A1, UGT2B10, UGT2B7, ULK2, UMPS, UNG, UPP1, UQCRC1, UQCRH, USP18, USP4, USP5, UTS2R, VAMP8, VCAM1, VCP, VDR, VEGFA, VHL, VKORC1, VRK2, VWF, WARS1, WDFY4, WDR12, WFS1, WNK1, WNT2B, WRN, XBP1, XDH, XPNPEP1, XPO1, XRCC1, XYLB, YARS1, YES1, YWHAG, ZBTB16, ZC3H12A, ZC3HC1, ZCCHC14, ZCCHC8, ZFHX3, ZMPSTE24
Column: Table8.xlsx-Table_S8_Dis-Tar_network-Gene_1
Caption: Click here for additional data file

Paper: PMC9136080 (part 1 of 2)
